Gene lists read by software from the paper's tables and supplementary files (Rummagene). Names were converted to human gene symbols, whatever the organism studied; row order is not kept.

Genes (6): CASP7, IL6, CASP3, IL10, GAPDH, CASP9
Column: main.nxml-Table_1-Gene

Paper: PMC11328067
